Paper: PMC9865588
Source: Rummagene, which extracts columns of genes from supplementary tables. Genes are given as human symbols even where the study used another organism, and not in the table's order.

Column: jpm-13-00032.nxml--Gene
Caption: seven variants were identified as pathogenic by both ClinVar database and CADD /REVEL scores (**Table 3**)  AIS pathogenic rare variants predicted by both ClinVar database and the CADD/REVEL scoresClinVarSGCDCLCN1DPYSMYBPC3MYO7ANDUFAF5
Genes (6): MYO7A, MYBPC3, SGCD, NDUFAF5, CLCN1, DPYS
